Paper: PMC5972367
Source: Rummagene, which extracts columns of genes from supplementary tables. Genes are given as human symbols even where the study used another organism, and not in the table's order.

Column: v1.xml-Table_1-Bitter_receptor_gene
Genes (5): TAS2R4 TAS2R46 TAS2R10 TAS2R38 TAS2R43
